Paper: PMC6892540
Gene lists read by software from the paper's tables and supplementary files (Rummagene). Names were converted to human gene symbols, whatever the organism studied; row order is not kept.

Column: pbio.3000494.s017.docx-0-Gene
Caption: across all genes (i.e., 7.2% of the 22,504 individual DNA sequences after taxonomic reconciliation; **S2 Table**)  Results from BLAST searches for each of the 31 gene fragments used in this study.Successive steps to parse results to unique NCBI species and subspecies names, match NCBI names to initially accepted names in the master taxonomy, and then manual addition (+) and removal (−) steps of error checks to yield per-gene final accepted species. excl., excluded; NCBI, National Center for Biotechnology Information.(DOCX)  Click here for additional data file
Genes (24): ADORA3 ADRB2 APOB APP BCHE BDNF BMI1 BRCA1 BRCA2 CNR1 CREM DMP1 ENAM FBN1 GHR MT-CO1 MT-CYB MT-ND1 MT-ND2 PLCB4 PNOC RAG2 TTN VWF
